Paper: PMC5352473
Source: Rummagene, which extracts columns of genes from supplementary tables. Genes are given as human symbols even where the study used another organism, and not in the table's order.

Column: v1.xml-Table_I-Gene_s_of_Interest
Genes (7): NDE1, CHRNA7, PMP22, CYFIP1, GTF2I, PRKAB2, LHX1
